Paper: PMC5378175 (part 5 of 7)
Source: Rummagene, which extracts columns of genes from supplementary tables. Genes are given as human symbols even where the study used another organism, and not in the table's order.

Column: supp_gr.198044.115_Supplemental_Table_S2.xls-Supplemental_Table_S8-Unnamed_4
Caption: Supplemental Material
Genes (2042): AARS2, ABCA1, ABCB8, ABCE1, ABCF2, ABHD4, ABITRAM, ABRACL, ABT1, ACAA2, ACAT1, ACBD6, ACLY, ACOX2, ACP1, ACP6, ACSL4, ACSL6, ACTB, ACTG2, ACTN1, ACTR2, ACTR3, ACTR8, ACY1, ADAM9, ADAP2, ADCK5, ADD1, ADIPOR2, ADK, ADNP, ADNP2, ADSS2, AEBP2, AEN, AFG1L, AFTPH, AGPAT5, AHCYL1, AHNAK, AHR, AIDA, AIF1L, AIMP1, AK3, AK4, AKAP12, AKAP5, AKAP8, ALDH1A1, ALDH3A2, ALDH4A1, ALG14, ALG5, ALG6, ALYREF, AMT, ANAPC16, ANAPC4, ANAPC5, ANKDD1B, ANKRD28, ANP32A, ANPEP, ANXA2, ANXA3, ANXA6, ANXA8, AP1G1, AP1G2, AP1S1, AP3M1, AP4E1, AP4M1, AP5B1, AP5Z1, APBB1, APBB3, APEX1, APLP1, APLP2, APMAP, APOA1, APOBEC3G, APOC1, APOC3, APOE, APP, APTX, AQP11, AQP3, ARCN1, ARF6, ARFGEF1, ARFIP2, ARFRP1, ARGFX, ARGLU1, ARHGAP1, ARHGAP11A, ARK2N, ARL10, ARL4C, ARLN, ARMC10, ARMC5, ARMCX1, ARMCX3, ARPC1A, ARPC1B, ARPC3, ARRB1, ARRDC3, ARRDC4, ARSA, ASAH1, ASH2L, ASNSD1, ASS1, ATAD1, ATAD3A, ATF3, ATG10, ATG12, ATG2A, ATG3, ATOSB, ATP11A, ATP11C, ATP12A, ATP1B3, ATP23, ATP5F1B, ATP5F1C, ATP5F1D, ATP5MC3, ATP5ME, ATP5MF, ATP5MJ, ATP5MK, ATP5PF, ATP5PO, ATP6V0D2, ATP6V1A, ATP6V1B1, ATP6V1B2, ATP8B2, ATXN3, ATXN7L3, AUH, AURKB, AXIN1, AXIN2, AZIN1, B2M, BAHD1, BAK1, BASP1, BCAP29, BCAS2, BCAT1, BCL2L14, BCL2L15, BCLAF1, BCOR, BEND3, BEX1, BEX2, BEX3, BEX4, BIK, BLOC1S2, BORCS6, BPHL, BPNT2, BRMS1L, BRWD1, BSPRY, BTBD1, BTG1, BTG3, BZW1, BZW2, C11orf52, C11orf68, C1D, C1QBP, C1orf115, C2orf69, C2orf72, C3orf52, C5orf24, C5orf63, C6orf120, C6orf62, C8orf82, C9orf40, CAB39, CACNB3, CACYBP, CAD, CADM1, CALD1, CAMK2D, CAMSAP2, CAND1, CANX, CAP1, CAPG, CAPN5, CAPZA2, CASC3, CASP6, CAST, CATSPERZ, CBS, CBX3, CBX5, CCDC47, CCDC90B, CCKBR, CCNA1, CCNC, CCND3, CCNYL1, CCT4, CCT7, CD1D, CD24, CD46, CD53, CDAN1, CDC123, CDC23, CDC73, CDCA7, CDHR1, CDK4, CDK5RAP2, CDK6, CDKN1A, CDKN1B, CDKN2AIP, CDV3, CDX1, CENPB, CEP43, CERS5, CETN2, CFDP1, CFLAR, CHCHD1, CHCHD10, CHCHD2, CHCHD4, CHCHD5, CHCHD7, CHDH, CHID1, CHM, CHML, CHMP2A, CHMP4A, CHMP5, CHORDC1, CHP1, CIAO2A, CIAO3, CIBAR1, CISD2, CITED2, CKMT1B, CKS2, CLASP2, CLBA1, CLDN3, CLDN4, CLDN6, CLDN7, CLIC1, CLK1, CLK4, CLNS1A, CLP1, CLPX, CLTC, CLUH, CMPK1, CMSS1, CMTM3, CMTM7, CNDP2, CNEP1R1, CNIH1, CNPPD1, CNPY2, COA5, COA6, COG3, COL27A1, COL4A2, COMTD1, COPRS, COPZ1, COQ7, CORO1B, COX11, COX15, COX18, COX4I1, COX5A, COX6B1, COX7A2, COX7B2, COX7C, CPNE3, CPOX, CPSF7, CREB1, CREM, CRIP1, CRIPT, CRIPTO, CRLF3, CRTAP, CSAD, CSE1L, CSKMT, CST3, CSTF3, CTAG1A, CTBP1, CTBP2, CTCF, CTDSP1, CTH, CTNNAL1, CTNS, CTSA, CTSE, CTSK, CTSL, CTSS, CTSV, CUL4A, CWC15, CXADR, CXorf49, CYB5R1, CYB5R4, CYP11A1, CYP1A1, CYP26A1, CYP51A1, DAB2, DAG1, DBI, DBR1, DCAF10, DCPH1, DCTN5, DCXR, DDAH2, DDIT4L, DDOST, DDX17, DDX18, DDX21, DDX51, DECR1, DEGS1, DENND10, DENND4B, DEPDC1, DEPP1, DHCR24, DHFR, DHRS13, DHRS3, DHRS7, DHX15, DHX16, DHX29, DHX35, DHX9, DIS3, DIS3L, DLAT, DLC1, DLD, DLK2, DMAC1, DMTF1, DNAAF10, DNAJC10, DNAJC15, DNAJC21, DNAJC25, DNAJC5, DND1, DNMT3B, DNMT3L, DNPH1, DOCK7, DPH7, DPM1, DPP4, DPPA2, DPPA5, DPRX, DRAM1, DRAM2, DSC2, DTYMK, DUS1L, DUS2, DUS4L, DUSP1, DUSP11, DUSP12, DUSP3, DUSP4, DUSP6, DUXA, DYNC1LI1, DYRK2, E2F2, E2F3, E2F6, E2F7, E2F8, EAF1, EAPP, EBNA1BP2, EBPL, ECHDC1, EDEM1, EDEM3, EEA1, EED, EEF1B2, EEF1G, EFNA1, EFNA4, EFS, EGFL8, EGLN1, EHHADH, EID1, EIF1, EIF2S2, EIF2S3, EIF3A, EIF3H, EIF3J, EIF3K, EIF3L, EIF4A1, EIF4B, EIF4E, EIF4EBP2, EIF4G1, EIF5, ELF2, ELF3, ELF4, ELMOD3, ELOC, EMC10, EMC2, EMC4, EMG1, EMP2, EN2, ENAH, ENDOD1, ENPEP, ENPP4, ENTPD6, EPB41L1, EPCAM, EPHX3, EQTN, ERBB3, ERCC6, ERGIC1, ERH, ERLEC1, ERLIN2, ERVMER34-1, ESD, ESRP2, ESRRG, ESYT1, ETF1, ETNK1, ETV4, EWSR1, EXOC5, EXOC6, EXOSC5, EXPH5, EXTL2, EZH2, F2RL1, FAABTP, FAAH, FABP3, FABP5, FAF2, FAM151A, FAM162A, FAM193B, FAM216A, FAM219B, FAM3A, FAM89A, FAM91A1, FAR1, FASTKD2, FASTKD3, FASTKD4, FAU, FAXC, FBLN1, FBXL12, FBXO11, FBXO21, FBXO28, FBXO31, FBXO4, FBXW11, FBXW4, FCGR2B, FCSK, FEM1B, FEN1, FES, FGFR1, FGFR2, FGFR3, FHL3, FIS1, FKBP11, FKBP3, FKRP, FKTN, FLNB, FN1, FNBP1L, FNIP1, FOLR1, FOSL2, FOXH1, FOXM1, FRMD8, FSTL1, FUBP3, FUCA1, FUCA2, FUNDC1, FUT4, FUT6, FYB1, FZD5, G2E3, G3BP1, G3BP2, GABARAPL1, GADD45B, GADD45G, GALC, GALE, GALM, GALNT10, GALNT6, GAN, GANAB, GAR1, GART, GAS2L1, GAST, GATA2, GATA3, GATA4, GATAD1, GATB, GATC, GATD3, GBA1, GCAT, GCC1, GCLC, GCN1, GDE1, GDF15, GET3, GET4, GFM1, GFUS, GGA2, GGCX, GIN1, GJA1, GK5, GLRX2, GLT8D1, GLTP, GLUD1, GLUL, GLYCTK, GM2A, GMPPB, GNAI2, GNB4, GNG5, GNL3L, GNPNAT1, GOLM2, GOT1, GPATCH3, GPBAR1, GPD2, GPN3, GPR15LG, GPR82, GPRC5B, GPX5, GRB2, GRN, GRPEL2, GSC, GSDMD, GSN, GSPT1, GSTO1, GSTP1, GTF2A1, GTF2H2, GTF2H4, GTF2I, GTPBP2, GTPBP3, GUF1, GXYLT1, GZF1, H1-2, H2AC19, H2AJ, H2AZ1, H2AZ2, H2BC21, H4C3, HAND1, HARS2, HAT1, HAUS2, HBS1L, HDAC1, HDAC2, HDDC2, HDDC3, HDGF, HDGFL3, HDHD5, HEATR6, HEBP1, HEBP2, HERPUD1, HES2, HEXA, HEY1, HGH1, HIKESHI, HINT1, HIP1, HIPK3, HK1, HK2, HMBS, HMGB1, HMGCS1, HMGN1, HMGXB3, HNF1B, HNF4A, HNRNPA0, HNRNPA1, HNRNPA2B1, HNRNPA3, HNRNPAB, HNRNPC, HNRNPD, HNRNPDL, HNRNPH1, HNRNPH3, HNRNPL, HNRNPR, HNRNPU, HOOK2, HPDL, HPGD, HPS5, HSD17B1, HSD17B10, HSD17B11, HSD17B8, HSD3B1, HSP90AB1, HSPA13, HSPA5, HSPA8, HSPA9, HSPB8, HSPD1, HSPE1, HSPH1, HTATIP2, HYAL1, HYPK, IARS1, ID1, ID2, ID3, IDH3A, IER3, IFI27L2, IFITM1, IFITM2, IFITM3, IFRD2, IFT46, IGF1, IGF2BP1, IGF2R, IGFBP6, IGFLR1, IGSF3, IKZF5, IL10RB, IL17F, IL17RB, IL18BP, IL1B, IL6, IL6R, IL6ST, IMMP2L, IMPDH1, INAVA, INO80C, INSIG1, INTS11, INTS13, INTS6L, IPO11, IPO4, IPO5, IPO9, IREB2, IRF2BP2, IRF3, ISG20L2, ISYNA1, ITFG1, ITFG2, ITGAV, ITGB5, ITGB7, ITM2B, ITPA, ITPKA, ITPKC, IVNS1ABP, JCAD, JKAMP, KANK4, KAT6B, KBTBD8, KCNMB4, KCTD18, KCTD20, KCTD6, KDM2B, KDM3B, KDM4C, KDM4E, KDM5B, KGD4, KHDC1, KHDC1L, KHDC4, KHNYN, KIAA0232, KIAA1143, KIAA1217, KIF21A, KIT, KITLG, KLF10, KLF17, KLF3, KLF4, KLF5, KLF6, KLF7, KLF8, KLF9, KLHDC8B, KLHL24, KNCN, KPNA1, KPNA4, KRABD1, KRAS, KRT18, KRT19, KRT8, KRTCAP2, KRTCAP3, KTI12, L1TD1, LACTB2, LAMA1, LAMB1, LAMC1, LAMP1, LAMTOR2, LAMTOR3, LAP3, LAPTM4B, LARGE2, LARP1, LASP1, LATS2, LAX1, LBR, LDAF1, LDHA, LDHB, LDLRAD2, LEP, LEPROTL1, LEUTX, LGALS1, LHFPL4, LHPP, LIAS, LIN28A, LIN28B, LIN7C, LIPH, LLPH, LMAN2L, LPAR2, LPCAT3, LPGAT1, LPIN1, LRAT, LRATD1, LRIF1, LRP1, LRPAP1, LRRC14, LRRC57, LRRC58, LSM12, LSM4, LSM5, LSM7, LTBP1, LY6E, LY6G6C, LYN, LYPLA1, LYPLA2, LZTR1, LZTS3, MAB21L3, MAGEA4, MAGEB1, MAGEB2, MAGED1, MAGED2, MAGEF1, MAGOHB, MAK16, MALSU1, MALT1, MAN1B1, MAN2A2, MAN2C1, MANBAL, MAP1LC3B2, MAP2K6, MAP3K1, MAP3K2, MAP3K7, MAP3K8, MAP4K3, MAPK14, MAPKAPK3, MARCHF9, MARCKS, MARCKSL1, MARF1, MATR3, MAVS, MAX, MBD2, MBD3, MBTPS1, MCEE, MCL1, MCM10, MCMBP, MCRS1, MCU, MCUR1, MDH2, MDK, MEAK7, MECR, MED1, MED21, MED26, MEF2A, MEMO1, MERTK, MESD, MET, METAP1, METAP2, METTL13, METTL2A, MFGE8, MFN2, MGAT2, MGST1, MGST2, MICAL1, MICALL1, MICOS10, MICOS13, MICU1, MIEF2, MIMS2, MKI67, MLEC, MLF2, MLH3, MMADHC, MMGT1, MMP15, MNMIP1, MOAP1, MOB3B, MOCS3, MOGAT2, MORC4, MOV10, MPHOSPH6, MPI, MPLKIP, MPST, MPV17L, MRPL1, MRPL18, MRPL23, MRPL24, MRPL28, MRPL30, MRPL34, MRPL35, MRPL4, MRPL42, MRPL47, MRPL48, MRPL49, MRPL50, MRPL51, MRPL52, MRPL53, MRPL58, MRPS10, MRPS17, MRPS23, MRPS27, MRPS28, MRPS30, MRPS33, MRPS35, MRPS5, MSANTD2, MSN, MSX2, MT1B, MT1F, MT1H, MT1M, MT2A, MTA2, MTERF1, MTERF4, MTFMT, MTHFD1, MTHFD1L, MTX2, MVB12A, MYADM, MYC, MYCN, MYD88, MYDGF, MYH9, MYL12A, MYL12B, MYL6, MYL9, MYORG, MZT1, MZT2B, N4BP1, N4BP3, NAA38, NAA50, NADK2, NAGA, NAGLU, NANOG, NAPRT, NBEAL2, NCOA4, NDFIP2, NDN, NDST2, NDUFA13, NDUFA6, NDUFAB1, NDUFAF4, NDUFAF5, NDUFAF6, NDUFB3, NDUFB4, NDUFB6, NDUFB8, NDUFC1, NDUFS1, NDUFS4, NECAP1, NEK6, NEK9, NELFB, NEURL4, NF2, NFE2, NFE2L1, NFKB1, NFKBIL1, NGDN, NGEF, NIF3L1, NIM1K, NIP7, NIPA1, NIPSNAP3A, NIT2, NKRF, NME1, NME3, NMI, NMNAT1, NNT, NONO, NOP14, NOP16, NOSTRIN, NOTO, NPC2, NPLOC4, NPM1, NR2F6, NR5A2, NRBF2, NRDC, NRM, NSD1, NSF, NSMAF, NSUN3, NT5C2, NUCKS1, NUCLEOLIN, NUDT13, NUDT16L1, NUDT4, NUP210, NUP50, NVL, NXT2, NYNRIN, OBSL1, OLA1, OMA1, OPLAH, ORC2, ORMDL2, OSBPL9, OSGEP, OSGIN2, OTUD6B, OTULIN, OVOL1, OVOL2, P4HA2, P4HB, PAAF1, PACSIN2, PACSIN3, PAGE2B, PAGE5, PAK2, PALM2AKAP2, PANK3, PAOX, PAPOLA, PAQR8, PAXBP1, PAXX, PBLD, PCBP2, PCDH1, PCDH10, PCDH9, PCED1B, PCMT1, PCSK7, PCYT2, PDCD10, PDCD11, PDCD2L, PDCD4, PDCL3, PDE12, PDGFC, PDHB, PDIA3, PDK4, PDLIM5, PDXK, PEA15, PEBP1, PEMT, PERP, PFAS, PFDN2, PFDN5, PFDN6, PFKFB4, PFKL, PFN1, PGA4, PGAM1, PGF, PGK1, PGLS, PHACTR2, PHETA2, PHIP, PHLDA1, PHLDA3, PIERCE2, PIF1, PIGG, PIGO, PIGQ, PIGS, PIK3CB, PIMREG, PIP4K2C, PITX2, PKD1L2, PKP2, PKP4, PLA2G4B, PLAC8, PLAU, PLCD1, PLCXD1, PLD2, PLEC, PLEKHA6, PLEKHJ1, PLEKHO2, PLIN2, PLK2, PLLP, PLOD1, PLPP2, PLPP3, PLS3, PLXNB1, PLXNB2, PMAIP1, PMEPA1, PNN, PNO1, PNPT1, PNRC1, PNRC2, POGK, POLE2, POLR1C, POLR2B, POLR2E, POLR2F, POLR2J, POLR2L, POLRMT, POMGNT1, POMP, POU5F1, PPA1, PPA2, PPARA, PPARGC1B, PPFIBP1, PPIA, PPID, PPIH, PPIL1, PPIL3, PPM1J, PPP1CB, PPP1CC, PPP1R13L, PPP1R16A, PPP1R21, PPP1R26, PPP1R8, PPP2CA, PPP2CB, PPP2R5B, PPP2R5E, PPP4R3A, PPP4R3B, PPT1, PRAME, PRAMEF10, PRAMEF11, PRAMEF12, PRAMEF19, PRAMEF2, PRAMEF20, PRCP, PRDX4, PRELID3B, PRIM1, PRKAB2, PRKCI, PRKDC, PRKX, PRNP, PROM1, PROS1, PROSER2, PRP4K, PRPF38A, PRPF39, PRPS1, PRPS2, PRR13, PRR20C, PRR23A, PRR23B, PRSS8, PSAP, PSAT1, PSMA1, PSMB10, PSMB2, PSMB3, PSMB4, PSMB6, PSMC3, PSMC6, PSMD12, PSMD2, PSMD7, PSME1, PSME2, PSME4, PSMG1, PTAR1, PTBP3, PTER, PTGR1, PTGR2, PTMA, PTP4A1, PTPA, PTPMT1, PTPN12, PTPN14, PTPRF, PTRH1, PURB, PUS3, PWWP2A, PXMP2, PYCARD, PYCR1, QDPR, QNG1, QPCT, QRSL1, RAB11A, RAB11FIP1, RAB11FIP5, RAB13, RAB21, RAB24, RAB25, RAB3IL1, RAB9A, RABGGTB, RABIF, RACK1, RAD51AP1, RAF1, RAI14, RALGAPA2, RALGPS2, RAMAC, RAN, RANBP1, RANBP6, RAP2B, RAPGEF2, RAPGEF5, RARRES1, RASSF4, RASSF7, RBAK, RBBP6, RBBP9, RBIS, RBM12, RBM28, RBM3, RBM39, RBM48, RBM7, RBM8A, RBMX, RBPMS, RCC1, RCN1, RCN2, RDH10, RECQL, REEP5, RELCH, REX1BD, RFPL4B, RFXAP, RGL2, RHBDD3, RHOA, RHOB, RHOBTB1, RHOT2, RHOV, RIDA, RIMOC1, RIN2, RIPK4, RLIM, RNASE9, RNASEH2B, RNF125, RNF138, RNF40, RNF43, RNF6, RNFT2, RNPEP, ROMO1, RPAP3, RPE, RPF2, RPL10, RPL10A, RPL11, RPL12, RPL13, RPL13A, RPL14, RPL15, RPL17, RPL18, RPL18A, RPL19, RPL21, RPL22, RPL22L1, RPL23, RPL23A, RPL24, RPL26, RPL26L1, RPL27, RPL27A, RPL28, RPL29, RPL3, RPL30, RPL31, RPL32, RPL34, RPL35, RPL35A, RPL36, RPL36AL, RPL37, RPL37A, RPL39, RPL4, RPL41, RPL5, RPL6, RPL7, RPL8, RPL9, RPLP0, RPLP1, RPLP2, RPP25, RPP25L, RPP30, RPRD1B, RPS11, RPS12, RPS13, RPS14, RPS15, RPS15A, RPS16, RPS17, RPS18, RPS19, RPS2, RPS20, RPS21, RPS23, RPS24, RPS25, RPS26, RPS27, RPS27A, RPS27L, RPS28, RPS29, RPS3, RPS3A, RPS4X, RPS5, RPS6, RPS6KA1, RPS6KA3, RPS6KB2, RPS7, RPS8, RPS9, RPSA, RREB1, RRN3, RRP12, RRP15, RSL24D1, RSRC2, RSRP1, RTKN, RUFY3, RUVBL1, RWDD1, RWDD3, S100A10, S100A14, S100A16, S100A6, S100P, S1PR5, SACK1B, SACK1D, SACK1F, SACK1H, SAFB, SALL4, SAMD8, SAP30L, SAPCD2, SAR1B, SARAF, SARNP, SASH1, SAT2, SBDS, SCAND1, SCARB2, SCD, SCHIP1, SCML4, SCP2, SCPEP1, SCRN2, SDC4, SDHAF1, SDHC, SDHD, SDSL, SEC11C, SEC23A, SEC24A, SEC24B, SEC31A, SEC61G, SENP2, SEPHS1, SEPHS2, SEPTIN11, SEPTIN7, SEPTIN9, SERAC1, SERPINB9, SERPINH1, SESN1, SF3B6, SFT2D1, SFXN1, SFXN2, SFXN4, SGK1, SGPP1, SGSM2, SH2D3A, SH3BGRL, SH3BGRL2, SH3BP4, SH3D19, SH3GL3, SH3RF1, SHBG, SHISA5, SHLD2, SHMT1, SHMT2, SIGIRR, SINHCAF, SIPA1L2, SIRT1, SIRT4, SKIC3, SLC12A3, SLC12A7, SLC13A5, SLC15A2, SLC16A9, SLC18B1, SLC19A3, SLC20A1, SLC25A13, SLC25A15, SLC25A23, SLC25A24, SLC25A28, SLC25A29, SLC25A37, SLC25A43, SLC26A2, SLC2A1, SLC2A11, SLC2A3, SLC30A1, SLC30A2, SLC30A5, SLC33A2, SLC34A2, SLC35A4, SLC35B2, SLC35B3, SLC35E1, SLC35E4, SLC37A3, SLC37A4, SLC38A10, SLC38A2, SLC38A9, SLC39A1, SLC39A11, SLC39A13, SLC39A8, SLC3A2, SLC40A1, SLC44A2, SLC44A3, SLC46A1, SLC47A1, SLC4A5, SLC51A, SLC5A10, SLC5A6, SLC66A3, SLC6A8, SLC7A2, SLC7A3, SLC7A4, SLC7A7, SLCO1A2, SLCO2A1, SLCO2B1, SLCO4C1, SLFN13, SLIRP, SLMAP, SMAD4, SMAD7, SMAGP, SMARCE1, SMC1A, SMCHD1, SMCO1, SMCO4, SMDT1, SMIM1, SMIM13, SMN2, SMNDC1, SMPD1, SMPD2, SMPDL3A, SMUG1, SNAI1, SNAP23, SNIP1, SNRNP200, SNRNP25, SNRNP48, SNRPB, SNRPD2, SNRPE, SNRPG, SNTB1, SNUPN, SNX18, SNX2, SNX3, SNX6, SNX7, SOCS2, SOCS3, SOCS5, SON, SOX13, SOX17, SOX2, SP8, SPAG7, SPAG9, SPARC, SPCS1, SPCS3, SPG11, SPG21, SPHK1, SPINT1, SPNS1, SPPL3, SPRY2, SPRYD3, SPSB2, SPSB4, SPTLC2, SPTSSA, SPTY2D1, SREBF1, SRP9, SRPK2, SRRM1, SRSF1, SRSF10, SRSF2, SRSF3, SRSF5, SRSF7, SRSF8, SRXN1, SS18, SS18L2, SSNA1, SSR3, SSR4, ST13, ST3GAL6, STAG2, STAM, STAU2, STEAP3, STK11IP, STK17A, STK25, STK26, STMN1, STOM, STRN, STS, STXBP2, STYX, SUCLA2, SUCLG2, SUMF1, SUMO3, SUN2, SUPT16H, SUZ12, SYCP3, SYDE1, SYNJ2BP-COX16, SYPL1, SZT2, TACSTD2, TAF11, TAF1D, TAGLN2, TAP1, TARBP1, TARDBP, TARS1, TATDN1, TAX1BP3, TBC1D12, TBC1D5, TBL1X, TBX3, TCEA1, TCEAL8, TCEAL9, TCF7L1, TCP1, TCTA, TDG, TEAD1, TEDC1, TEFM, TEP1, TET2, TEX261, TFAM, TFAP2C, TFB2M, TFCP2L1, TFEB, TFRC, TGFBR1, TGIF1, TGS1, THAP12, THEM4, THRAP3, THUMPD2, TIA1, TIAL1, TIGD3, TIMCC, TIMM10B, TIMM13, TIMM8A, TIMM9, TIMMDC1, TIPRL, TKTL1, TLCD1, TLE3, TM9SF3, TMA16, TMA7, TMBIM1, TMBIM4, TMED2, TMED4, TMED5, TMED7, TMEM120A, TMEM126A, TMEM126B, TMEM144, TMEM14C, TMEM150C, TMEM161B, TMEM167A, TMEM176B, TMEM208, TMEM250, TMEM256, TMEM263, TMEM33, TMEM37, TMEM45A, TMEM45B, TMEM47, TMEM87B, TMEM92, TMOD3, TMSB10, TMT1B, TMTC4, TMUB2, TMX4, TNFAIP3, TNFRSF12A, TNFRSF1A, TNFRSF21, TNK1, TNS3, TOE1, TOMM20, TOMM5, TOMM6, TOMM7, TOMM70, TOP1MT, TP53, TP53I3, TP53RK, TPCN1, TPCN2, TPI1, TPM2, TPM3, TPM4, TPP1, TPRKB, TPT1, TRA2A, TRA2B, TRAF4, TRAPPC11, TRAPPC3, TRAPPC6A, TRIB1, TRIM27, TRIM5, TRMT10A, TRMT11, TRMT61A, TRNAU1AP, TRNP1, TRPM4, TSC22D4, TSLIG3A, TSPAN13, TSPAN15, TSPAN17, TSPAN4, TSPAN6, TSR1, TSR3, TST, TTC27, TTC31, TTC39B, TTC7A, TTL, TUBB, TUBB2B, TUBB3, TUBB4A, TUBB4B, TVP23B, TWF1, TWF2, TXLNA, TXN, TXNDC12, TXNDC17, TXNDC5, TXNIP, TXNRD1, TXNRD2, U2AF1, UAP1, UBA1, UBA2, UBA3, UBA52, UBASH3B, UBE2B, UBE2D1, UBE2E1, UBE2E2, UBE2J1, UBE2V2, UBE3C, UBE4A, UBL4A, UBL5, UBP1, UBQLN4, UBR4, UBXN2B, UBXN8, UCHL5, UCK1, UCK2, UCP2, UFD1, UFM1, UFSP2, UGGT1, ULK2, UNC50, UPF3B, UPP1, UQCR10, UQCR11, UQCRB, UQCRH, URB1, URB2, URI1, USP24, USP28, USP29, USP32, USP42, USP43, UTP23, UTP25, UTP3, UTP6, VASP, VCL, VCP, VDAC2, VEGFB, VENTX, VGLL1, VMA22, VPS26A, VPS29, VPS36, VTA1, VWA1, WAC, WASHC5, WBP1L, WDR3, WDR36, WDR43, WDR55, WDR73, WDR77, WDR81, WDR83OS, WDR89, WEE1, WNT16, WSB1, WWC1, WWTR1, XAGE3, XPNPEP1, XPO1, XPO4, XRCC5, XYLB, YARS1, YBX1, YBX3, YIPF3, YOD1, YTHDC1, YWHAZ, ZBED5, ZC3H11A, ZC3H12A, ZCCHC9, ZDHHC15, ZDHHC17, ZDHHC20, ZDHHC24, ZDHHC9, ZFAND1, ZFP36, ZFP36L1, ZFP36L2, ZFP42, ZFP57, ZFYVE1, ZFYVE19, ZMYND8, ZNF100, ZNF114, ZNF140, ZNF213, ZNF217, ZNF219, ZNF23, ZNF232, ZNF24, ZNF257, ZNF260, ZNF267, ZNF268, ZNF280A, ZNF296, ZNF317, ZNF32, ZNF322, ZNF347, ZNF350, ZNF367, ZNF436, ZNF44, ZNF48, ZNF480, ZNF518B, ZNF528, ZNF605, ZNF613, ZNF623, ZNF644, ZNF669, ZNF697, ZNF776, ZNF83, ZNF878, ZSCAN16, ZSCAN4, ZSCAN5A, ZYX

Column: supp_gr.198044.115_Supplemental_Table_S2.xls-Supplemental_Table_S8-Unnamed_5
Caption: Supplemental Material
Genes (1645): AACS, AAMDC, AAMP, AARS1, ABCB10, ABCC10, ABCC5, ABCE1, ABT1, ABTB1, ACAA1, ACAA2, ACADL, ACADM, ACADS, ACADVL, ACO2, ACOT13, ACP1, ACTG1, ACTR1B, ACTR6, ACYP1, ADGRF3, ADIPOR1, ADNP, ADPRS, ADSL, AFF1, AFG2A, AGGF1, AHCY, AHCYL2, AIMP1, AKT1S1, ALG14, ALG3, ALG5, ALKBH3, ALLC, ALPP, AMHR2, ANKMY2, ANKRD10, ANKRD13C, ANKRD54, ANO9, ANPEP, ANTKMT, ANXA11, ANXA3, ANXA9, AP2A2, AP2S1, AP3B2, AP3D1, AP4B1, APAF1, APEX1, APOA1, APOBEC3B, APOL4, APRT, ARAF, ARAP1, ARFIP2, ARFRP1, ARHGAP1, ARHGAP18, ARHGAP29, ARHGEF16, ARID4B, ARIH2, ARL5A, ARL6IP4, ARPC4, ART5, ARV1, AS3MT, ASS1, ATAD2, ATF7IP2, ATG101, ATG14, ATG2A, ATG3, ATG4B, ATG9A, ATM, ATOSB, ATP5F1C, ATP5MC1, ATP5MC3, ATP5ME, ATP5MG, ATP5MK, ATP5PB, ATP5PF, ATP6AP1, ATP6AP2, ATP6V0A4, ATP6V0B, ATP6V1E1, ATPAF2, ATRAID, ATXN10, ATXN7L3, AURKB, AVL9, B4GALNT1, BACC1, BACH1, BAD, BAG1, BAG5, BAG6, BAIAP2, BAZ2A, BCAS3, BCAT1, BCL2L14, BCL7A, BCLAF1, BCS1L, BDP1, BHMT, BID, BLOC1S2, BLOC1S5, BMPR1A, BOLA1, BRD10, BRD9, BRI3BP, BRMS1, BRPF1, BSG, BSPRY, BTBD18, BTRC, BYSL, BZW1, BZW2, C11orf24, C17orf75, C1D, C1QBP, C1QL1, C1QL4, C1QTNF4, C1orf159, C1orf52, C21orf91, C22orf39, C6orf62, C7orf25, C8orf76, C9orf40, C9orf43, CAB39, CACNB3, CAD, CALML4, CAPN1, CAPZB, CARS2, CASC3, CBFA2T2, CBFB, CBLL1, CCDC126, CCDC137, CCDC25, CCDC40, CCDC43, CCDC93, CCNB1IP1, CCNC, CCNE1, CCPG1, CCT2, CCT4, CCT5, CCT6B, CCT7, CD38, CD63, CD84, CDC14B, CDC20, CDC25C, CDC37, CDIPT, CDK1, CDK2AP1, CDK4, CDK5RAP3, CDK7, CDK8, CDK9, CDKN2D, CDX2, CENPL, CEP63, CFDP1, CFL1, CHCHD10, CHCHD5, CHCT1, CHD1, CHKA, CHRNA10, CHTOP, CIAO2A, CITED1, CKB, CKS2, CLCN4, CLDN4, CLDN6, CLDN7, CLEC10A, CLN8, CLNS1A, CLP1, CLPP, CLPTM1, CLPX, CLTA, CMBL, CNBP, CNDP2, CNNM3, COA3, COA5, COG2, COG4, COL5A3, COLGALT1, COMMD4, COMMD7, COMMD8, COMMD9, COPS5, COPS6, COPS7A, COQ3, COQ4, COQ6, COQ7, CORO1C, COX6C, CPE, CPSF4, CPTP, CREG1, CRTAP, CRYGS, CSE1L, CSNK1G1, CSRNP1, CSRP1, CSTF2T, CSTF3, CTHRC1, CTRL, CTSA, CTSB, CTSD, CTSV, CTSZ, CTTN, CTU1, CTU2, CUL3, CUTA, CUTC, CUX1, CXorf38, CYBA, CYC1, CYP2S1, CYSTM1, CYTH2, DARS2, DAZAP1, DBNL, DBT, DCAF15, DCK, DCLRE1B, DCXR, DDAH1, DDAH2, DDIAS, DDIT4L, DDOST, DDX1, DDX17, DDX20, DDX21, DDX39A, DDX3Y, DDX49, DDX51, DDX54, DEAF1, DECR2, DEDD2, DENND10, DENR, DEPDC1, DGAT1, DGKA, DGKE, DHTKD1, DHX15, DHX8, DHX9, DIABLO, DIDO1, DKKL1, DLC1, DLG3, DMAC2, DMAP1, DNAAF2, DNAJB11, DNAJB6, DNAJB9, DNAJC12, DNAJC2, DNAJC21, DNAJC24, DNAJC4, DNAL1, DNPEP, DOHH, DOLPP1, DPAGT1, DPEP3, DPF2, DPH1, DPH3, DPM1, DPP3, DPPA2, DPPA4, DPPA5, DRAM1, DRC9, DRG2, DROSHA, DSCC1, DUS3L, DUSP11, DYNC1H1, DYNC2I2, DYNLT1, DYRK1A, EAF1, EBNA1BP2, EBP, ECE2, EDEM3, EEF1B2, EEF1D, EEF1G, EEF2, EFHD2, EGLN2, EHD1, EHMT2, EI24, EID2, EIF1AD, EIF1AY, EIF2B5, EIF2S1, EIF3CL, EIF3D, EIF3G, EIF3J, EIF3K, EIF3L, EIF3M, EIF4A3, EIF4B, EIF4E, EIF4EBP3, EIF4G1, EIF4H, EIF5, EIF5A, EIPR1, ELF3, ELL2, ELOA, ELOB, ELP1, ELP3, ELP6, EMC3, EMC4, EMC7, EMG1, EML3, ENDOG, ENOPH1, ENTR1, EP300, EPAS1, EPC2, EPCAM, EPHX1, ERCC1, ERCC2, ERCC6, ERI1, ERO1A, ESRP2, ESRRB, ETAA1, ETF1, ETNK1, ETV5, ETV6, EWSR1, EXD2, EXOC3, EXOC3L4, EXOC5, EXOSC2, EXOSC4, EXOSC5, EXOSC7, F11R, FAAP24, FADS1, FAF1, FAM120A, FAM13B, FAM222A, FAM234A, FAM76A, FAU, FBL, FBLIM1, FBP2, FBXL20, FBXO15, FBXO31, FBXW2, FCGR2A, FCGR2B, FEM1B, FEM1C, FGF4, FICD, FIG4, FIRRM, FIS1, FKBP1B, FKBP2, FKBP4, FKBP6, FKBP8, FLNA, FLVCR2, FMR1, FNIP2, FOXRED1, FRAT1, FXR2, G2E3, G3BP1, GAA, GABARAP, GABARAPL2, GABPA, GAK, GAL3ST2, GALK1, GAR1, GART, GATA4, GATA6, GATAD1, GBA1, GCNT1, GCSH, GDAP2, GDI2, GEMIN4, GEMIN5, GET3, GFRA3, GGA2, GGNBP2, GINS1, GIPC1, GJA1, GJB3, GLDC, GLS2, GLUL, GM2A, GMPPA, GMPR2, GNL3, GNL3L, GOLGA1, GORASP1, GOT1L1, GPBP1, GPCPD1, GPD1L, GPN3, GPR107, GPR137B, GPR171, GPRC5A, GPSM2, GPX7, GRB2, GRB7, GRN, GRPEL1, GSN, GSPT1, GSTA5, GTF2H4, GTF2H5, GTF3C6, GTPBP4, GUCA1A, H2AZ1, HACD3, HADH, HAUS2, HAUS6, HAVCR1, HCCS, HCRT, HDAC1, HDAC5, HDLBP, HEATR1, HEMK1, HERC4, HES1, HESX1, HEXA, HGH1, HIP1, HIPK3, HK1, HLA-B, HLA-E, HMBOX1, HMBS, HMGB2, HMGCL, HMGN2, HMMR, HNRNPA2B1, HNRNPAB, HNRNPC, HNRNPH1, HNRNPL, HNRNPR, HPRT1, HRAS, HSBP1L1, HSD17B14, HSP90AB1, HSPA4, HSPA8, HSPBP1, HUWE1, ID3, IDH1, IDH2, IDH3B, IDH3G, IER2, IFI30, IFTAP, IGBP1, IGF2R, IGFBP6, IMPA1, IMPDH2, INAFM1, ING4, INIP, INO80C, INTS11, INTS2, IP6K1, IPO4, IPO7, IRF5, IRF9, IRGQ, ISG20L2, IST1, ISYNA1, ITCH, ITFG2, ITGB5, ITPA, IVNS1ABP, JARID2, JMY, JTB, KANSL1, KANSL2, KANSL3, KARS1, KAT2A, KAT2B, KCTD18, KCTD20, KDM3B, KDM4C, KHDRBS1, KIF11, KIFC3, KLF10, KLF13, KLF3, KLF5, KLF9, KLHDC10, KLHDC4, KLHL10, KLHL12, KLRG2, KPNA2, KRI1, KRT18, KRT28, KRT8, KRTAP4-9, KTI12, KXD1, KYAT3, L2HGDH, LAMP2, LARP1, LARP4, LATS1, LATS2, LBR, LBX2, LCLAT1, LDAF1, LDAH, LEMD2, LEMD3, LGALS9, LIAS, LIG3, LLPH, LMBR1L, LMX1A, LPAR1, LPCAT3, LRP12, LRPAP1, LRPPRC, LRRC15, LRRC58, LRSAM1, LSG1, LSM2, LSM3, LSM5, LTA4H, LTBP4, LY6G5B, LY96, LYAR, LYPLA1, LYPLA2, LYRM1, LYSMD1, M6PR, MAN1A2, MANF, MAP1LC3A, MAP1LC3B, MAP3K3, MAPK13, MAPK14, MAPT, MARS2, MAT2A, MCFD2, MCL1, MCRIP2, MDC1, MDH2, MDN1, MED29, MED7, MED9, MEGF11, MEMO1, MEP1B, METAP2, METTL13, METTL21A, METTL4, METTL5, MFGE8, MGA, MGAT2, MICAL3, MIER3, MIOS, MKI67, MKKS, MKNK2, MKRN1, MKRN2, MLF2, MLST8, MMACHC, MMP19, MORC3, MORN2, MORN5, MPC1, MPC2, MPDU1, MPI, MPP1, MPZL2, MRAS, MREG, MRPL1, MRPL12, MRPL13, MRPL15, MRPL20, MRPL21, MRPL22, MRPL27, MRPL30, MRPL34, MRPL35, MRPL39, MRPL40, MRPL41, MRPL42, MRPL47, MRPL49, MRPL51, MRPL58, MRPS10, MRPS11, MRPS12, MRPS16, MRPS17, MRPS18B, MRPS18C, MRPS23, MRPS24, MRPS25, MRPS30, MRPS31, MRPS5, MRPS6, MRPS9, MT1E, MTA2, MTA3, MTCH2, MTERF3, MTG1, MTHFR, MTHFSD, MTRES1, MTREX, MTRFR, MTX1, MYADM, MYBBP1A, MYH10, MYO1B, MYO9A, MYORG, MYSM1, NAA15, NAF1, NAGK, NAMPT, NANOG, NANP, NAXD, NCBP3, NCMAP, NDOR1, NDUFA3, NDUFA8, NDUFA9, NDUFAF5, NDUFB11, NDUFB6, NDUFB7, NDUFB8, NDUFC1, NDUFC2, NDUFS6, NDUFS8, NDUFV1, NECAP1, NECTIN2, NEK2, NEK9, NFYB, NHP2, NIBAN1, NICN1, NIF3L1, NINL, NIPAL1, NKTR, NLRP1, NME1, NME4, NMRK1, NOC2L, NOL11, NOL12, NOM1, NOP16, NOP2, NOP53, NOP56, NOP58, NPC2, NPL, NPM1, NR2C2, NR5A2, NRSN2, NSFL1C, NSMCE1, NT5C, NT5C3B, NTMT1, NUB1, NUDT16L1, NUDT2, NUDT21, NUDT4, NUDT9, NUP133, NUP155, NXF1, ODC1, OGA, OGFOD3, OMD, ORMDL2, ORMDL3, OSBPL6, OSGEP, OSM, OTUD6B, OTULIN, OVCA2, OXA1L, OXSR1, P4HA2, PABPC1, PABPC4, PAFAH1B2, PAFAH1B3, PAICS, PAIP2, PAK2, PALD1, PALM3, PANK3, PAPOLA, PARG, PARP1, PARP2, PARP8, PARP9, PARVB, PCF11, PCGF3, PCSK7, PCYT1A, PDAP1, PDF, PDHA1, PDHB, PDP2, PDS5A, PDXK, PDZD8, PEDS1, PEF1, PELO, PELP1, PEMT, PEPD, PERP, PEX16, PEX19, PFDN1, PFDN6, PFKFB3, PGAM1, PGD, PGM3, PHAF1, PHB1, PHB2, PHF5A, PHKG2, PHRF1, PI4K2B, PICK1, PIGL, PIGM, PIGO, PIK3CB, PIK3R6, PIN1, PIN4, PINK1, PIP4K2C, PIP4P1, PITPNA, PITPNB, PKN3, PKNOX1, PKP2, PLA2G10, PLA2G5, PLAAT3, PLCD1, PLCD3, PLD3, PLEKHF2, PLEKHG2, PLEKHM1, PLIN2, PLOD1, PLOD3, PLP2, PLPBP, PLXNB2, PMEL, PMFBP1, PMM1, PMM2, PMPCB, PNLIPRP2, PNO1, PNPLA2, PNPLA6, PNRC2, POGLUT1, POLD1, POLDIP3, POLE, POLR1B, POLR1C, POLR1E, POLR2B, POLR2E, POLR2F, POLR2H, POLR2K, POLR2L, POLR3G, POLR3H, POLR3K, POLRMT, POMP, POP4, PORCN, POU2F3, POU5F1, PPAT, PPCS, PPIA, PPIE, PPM1G, PPP1CA, PPP1CC, PPP1R15B, PPP1R18, PPP1R2, PPP1R8, PPP2CB, PPP4R3A, PPP4R3B, PPP6C, PPP6R3, PPRC1, PPT2, PQBP1, PRAMEF2, PRDM15, PRDM9, PRDX4, PRDX5, PRKAG1, PRKCD, PRKRIP1, PRMT6, PRPF31, PRPF39, PRPF4, PRPF8, PRR3, PRSS57, PSAT1, PSD4, PSMA1, PSMA3, PSMA5, PSMA6, PSMA7, PSMB1, PSMB3, PSMB4, PSMB5, PSMB6, PSMB7, PSMC1, PSMC2, PSMC3, PSMC4, PSMD12, PSMD13, PSMD14, PSMD2, PSMD3, PSMD7, PSMD8, PSME1, PSME2, PSMG2, PSMG3, PTDSS1, PTEN, PTGES, PTGIS, PUF60, PURB, PUSL1, PWP1, PXMP2, PYGL, QNG1, QPCTL, QRICH1, QSOX2, QTRT1, R3HDM1, RAB11FIP1, RAB11FIP5, RAB20, RAB24, RAB29, RAB40C, RAB43, RAB5A, RAB5B, RABEPK, RABGGTB, RABL3, RACK1, RAD17, RAD21, RAD51AP1, RAD54B, RAN, RANBP1, RANBP10, RASSF7, RBBP6, RBM10, RBM19, RBM3, RBM34, RBM41, RBM5, RBM6, RBM8A, RBMX, RBMXL1, RC3H2, RCC2, RCL1, REEP1, RELB, RELT, RENBP, RER1, RETREG3, RFC4, RFNG, RFTN2, RHOA, RHOG, RILPL2, RLF, RMP64, RNASEH2B, RNF11, RNF121, RNF122, RNF167, RNF216, RNF40, RNF41, RNF7, RPA2, RPF2, RPIA, RPL10A, RPL11, RPL12, RPL13, RPL13A, RPL14, RPL15, RPL17, RPL18, RPL18A, RPL19, RPL21, RPL22, RPL23, RPL24, RPL26, RPL27, RPL27A, RPL28, RPL29, RPL3, RPL30, RPL31, RPL32, RPL35, RPL36A-HNRNPH2, RPL37, RPL37A, RPL38, RPL39L, RPL4, RPL6, RPL7, RPL7A, RPL8, RPL9, RPLP0, RPLP1, RPLP2, RPN2, RPP14, RPP30, RPRD1B, RPS10-NUDT3, RPS11, RPS12, RPS13, RPS14, RPS15, RPS15A, RPS16, RPS18, RPS19, RPS2, RPS21, RPS24, RPS25, RPS26, RPS27, RPS3, RPS4X, RPS5, RPS7, RPS8, RPS9, RPSA, RRAGD, RRN3, RRP1, RRP12, RRP15, RSBN1L, RSL24D1, RSRC2, RTN4, RUVBL1, RWDD1, RYBP, S100PBP, SAC3D1, SACM1L, SAE1, SAP30BP, SARM1, SAT1, SBNO1, SCARB2, SCCPDH, SCD, SDAD1, SDF4, SEC24A, SEC24C, SELENOH, SELENOS, SENP2, SENP6, SERBP1, SERPINB6, SESN2, SETDB2, SEZ6L2, SF1, SF3B2, SF3B4, SFN, SGPP1, SH3BP5L, SHARPIN, SHISAL2B, SHKBP1, SHMT1, SIDT2, SIGLEC10, SIKE1, SIRT1, SIRT7, SIX1, SKA3, SKIC8, SKP2, SLA2, SLC10A3, SLC10A6, SLC11A2, SLC12A4, SLC12A7, SLC13A2, SLC16A6, SLC1A1, SLC1A5, SLC22A17, SLC25A36, SLC25A4, SLC25A41, SLC25A44, SLC25A5, SLC28A3, SLC29A3, SLC2A8, SLC34A2, SLC35E1, SLC35E2B, SLC35F2, SLC37A3, SLC38A6, SLC39A11, SLC39A4, SLC46A1, SLC5A11, SLC5A6, SLC61A1, SLC66A2, SLC6A8, SLC71A1, SLC7A6, SLC7A7, SLC8B1, SLTM, SLX1B, SMAP1, SMARCA5, SMARCD3, SMG5, SMG9, SMIM7, SMPD2, SMPD4, SMPDL3B, SMTN, SNAI1, SNAPC2, SNAPC3, SNAPC5, SNF8, SNIP1, SNRNP25, SNRNP35, SNRPA, SNRPA1, SNRPB, SNRPF, SNU13, SNUPN, SNX1, SNX3, SNX5, SNX6, SOCS2, SOCS3, SOD2, SOS1, SOX15, SP110, SP140, SP3, SPATA33, SPC25, SPIC, SPNS1, SPOP, SPRYD7, SPZ1, SQLE, SRF, SRFBP1, SRM, SRP9, SRPRA, SRR, SRRT, SRSF1, SRSF11, SRSF3, SRSF5, SRSF6, SSBP1, ST3GAL2, ST3GAL6, ST7L, STAC2, STAM2, STARD3, STAT2, STEAP3, STIM1, STIP1, STMN3, STRADA, STRN3, STUB1, STX4, STX8, STYX, SUCLG1, SUGT1, SULT2B1, SUMO1, SUMO2, SURF2, SURF6, SUZ12, SVBP, SYAP1, SYCP1, SYNCRIP, SYNGR1, TAF1C, TAF1D, TAF4B, TAF6L, TALDO1, TARDBP, TATDN1, TBC1D20, TBC1D22A, TBCB, TBCC, TBL3, TBP, TBX3, TCFL5, TDP2, TEAD1, TEDC1, TEF, TEFM, TENT4B, TEPSIN, TERF2IP, TET1, TET2, TEX2, TEX264, TFB2M, TFCP2L1, TFDP2, TFEB, TFRC, TGS1, THAP1, THAP4, THEM4, THOC5, THOP1, THYN1, TIE1, TIGAR, TIMM10, TIMM17B, TIMM22, TIMM23, TIMM29, TIMM8A, TIMMDC1, TIPE2, TKT, TLCD3B, TLE4, TLK1, TMA16, TMED1, TMED5, TMEM144, TMEM170A, TMEM223, TMEM242, TMEM253, TMEM41B, TMEM45B, TMEM59, TMEM68, TMEM79, TMIGD1, TMPPE, TMX1, TMX2, TNFRSF12A, TNFRSF17, TNKS2, TOMM20, TOMM22, TOMM40, TOMM6, TOMM7, TOPBP1, TOR1B, TOR2A, TOX4, TP53I11, TPM3, TPRKB, TPT1, TRA2A, TRAK2, TRAPPC4, TRAPPC8, TRIB1, TRIB3, TRIM28, TRIM33, TRIML2, TRIR, TRMT10A, TRMT6, TSC2, TSC22D4, TSEN15, TSEN2, TSEN34, TSLIG3B, TSPAN31, TSPAN4, TSR2, TSR3, TTC1, TTC14, TTI2, TTLL12, TTLL6, TUBA1B, TUBB, TULP1, TUT7, TXLNA, TXNDC12, TXNL4A, TYK2, TYMS, TYRO3, TYW5, UAP1, UAP1L1, UBA5, UBA52, UBAP1, UBC, UBE2B, UBE2C, UBE2E3, UBE2Q2, UBE2V1, UBE2V2, UBL7, UBR5, UBTF, UBXN1, UBXN2A, UBXN6, UBXN8, UCK2, UFC1, UFD1, UFSP1, UGCG, UGGT1, UHMK1, UHRF2, UIMC1, ULK1, UNG, UPK3A, UQCC1, UQCC3, UQCC4, UQCRB, UQCRC1, URM1, USF1, USP1, USP16, USP22, USP29, USP5, USPL1, UTF1, UTP11, UTP15, UTP18, UTP23, UTP4, UTP6, VAMP3, VAT1, VCP, VHL, VKORC1L1, VPS16, VPS18, VPS26B, VPS33A, VPS35L, VPS41, VPS52, VPS53, WAC, WASHC1, WDR18, WDR3, WDR36, WDR4, WDR43, WDR45, WDR46, WDR55, WDR59, WDR6, WDR73, WDR74, WDR75, WDR77, WDR89, WEE1, WIPI2, WSB1, WWTR1, XAB2, XPNPEP1, XPO1, XPOT, XRCC6, YARS1, YARS2, YBX1, YBX3, YIPF4, YLPM1, YME1L1, YRDC, YTHDF1, YTHDF2, YY1, ZBED4, ZBTB10, ZBTB17, ZBTB43, ZBTB6, ZC3H12C, ZCWPW1, ZFAND1, ZFAND2B, ZFP1, ZFP36L2, ZFP42, ZFP64, ZMIZ1, ZMYM5, ZNF207, ZNF219, ZNF239, ZNF3, ZNF32, ZNF367, ZNF410, ZNF446, ZNF622, ZNF623, ZNF639, ZNF644, ZNF668, ZNF707, ZNF708, ZNF710, ZNF761, ZNF800, ZNHIT1, ZNHIT2, ZNHIT3, ZPBP2, ZPR1, ZSCAN5B, ZSWIM4, ZYG11A, ZYX
